Source: Rummagene, which extracts columns of genes from supplementary tables. Genes are given as human symbols even where the study used another organism, and not in the table's order.

Genes (5): CYP19A1, GAPDH, AR, CYP11A1, SRD5A1
Column: ijms-25-10974.nxml-Table_1-Gene

Paper: PMC11507073
